Paper: PMC3358973
Source: Rummagene, which extracts columns of genes from supplementary tables. Genes are given as human symbols even where the study used another organism, and not in the table's order.

Column: v1.xml-Table_1-Type
Genes (24): C2CD4A S100A11 NOG NQO1 AGTR1 P3H2 ZIC1 ITGB5 PIWIL1 CD99 PBXIP1 CFI THSD4 ADM F2RL2 LY96 ATP10B YBX3 ADAMTS1 FZD10 ADAMTS9 S100A6 RREB1 TRPM3
